Source: Rummagene, which extracts columns of genes from supplementary tables. Genes are given as human symbols even where the study used another organism, and not in the table's order.

Genes (5): AR, DMPK, FUT1, HTT, NDP
Column: 1471-2148-12-203.nxml--Unnamed_0

Paper: PMC3532089
